Paper: PMC10274745 (part 3 of 3)
Source: Rummagene, which extracts columns of genes from supplementary tables. Genes are given as human symbols even where the study used another organism, and not in the table's order.

Column: media-4.xlsx-S3B-Unnamed_10; media-4.xlsx-S3B-Unnamed_13
Caption: genes did not overlap with direct target genes for estrogen or androgen receptors (Methods, **Table S3**)
Genes (1650): MRPL42 STAT3 RPL36A-HNRNPH2 ENTREP1 RARG DBF4 MCEE CENPN LOXL2 ENPP1 PFN2 NAA15 RFC1 LDLRAD3 EEIG1 FHIP2A POLR3K GABBR2 ETS2 SLC38A1 NQO1 TIMP3 KCNK5 RARA PPL PRDX1 RABL2A TSFM IFT140 TAOK3 TGFBR2 SLC35D2 PGR CRIM1 NCKAP5L SAMD4A KSR1 TLE1 ATP1B1 N4BP3 BMP5 RNF207 FDPS RRP1 CDK6 TBCA NDRG1 EPS8L1 SYNPO2 PMP22 EEF1G SRPK1 B3GALNT1 CCDC18 BTBD9 ADGRG6 DPAGT1 TNFRSF12A PMM2 CAP2 PMEL H2BC11 PTGES ASAP1 MAPK6 RHBG ARPIN MISP3 TACC1 RDH11 NLGN2 LAPTM4A SLC43A2 BAK1 ADK MEGF6 ALG8 SLC35C1 BMF SCD DDX47 FZD2 PGPEP1 CD9 ZNF217 CPEB4 TMEM123 PSMB2 ATG2A GPR68 MRPL15 CBLB SSR3 CEBPB RCC1L CCDC47 VPS13B COTL1 TTC9 NCOA7 DNMT1 HK2 CYP26B1 GINS2 KIAA1549 DMRTA1 ERN1 ADCY3 PSMC4 MYO6 ZBTB22 P4HA1 TIMELESS TPBG XTBD1 DHX40 MYO1B HNRNPL FKBP5 DOCK8 SHANK2 TMC6 ZNF444 PTPN12 ODC1 PHLDA1 SH3BGRL2 CLDN4 CILP2 KLF4 ULK1 TWNK H2BC21 DAAM1 DYRK2 ARHGAP5 NRIP1 TMPRSS3 SMTNL2 MIDEAS MANEAL RAB31 GASK1B TMED10 HID1 CHN1 ZNF251 HIGD1A ADCY6 HNRNPR C1orf21 RPRM AHNAK MRPS23 XBP1 MME RERE GTF3C6 LRBA GADD45B SERPINA5 BZW2 COPS9 NDST1 NAA50 UBQLN1 EFEMP1 LPCAT1 COL18A1 RCL1 CKS2 BCL2L1 EMC8 UBE2V2 SLC3A2 DNMT3A SLC26A11 HMCES TOM1L2 HMGN1 RAP1GAP CAPN8 NDUFS8 TGFB2 PLCD3 ATF6B COMT MAT2A MAB21L4 SIDT2 CCDC68 XPOT SND1 EPAS1 NTN4 ASPH C6orf141 PITPNC1 ACKR3 PIK3C2B ZWINT TSTD1 WDR5 GREB1 NHSL1 OSTF1 ELF3 ZBTB37 ADCY9 PLEKHF2 EFNA1 POLD3 HIPK2 ERAP1 TLN2 BRWD1 VIRMA EGR3 DLGAP5 RRM2 LDLRAD4 NDRG4 IRF2BPL TMEM150A PBX3 CCDC124 WASL TPD52L1 DIAPH3 PRC1 AQP3 KIAA0586 DGKD ZNFX1 NKAIN1 UFD1 KLHDC2 ACOX3 CSRNP1 MTHFD1L NEIL2 MICAL2 RFTN1 RBM24 ELOVL2 CAPN13 FKBP1A PIGU NHERF1 STK24 NR3C1 NOS1AP ARL8A MAL2 POP1 LMX1B MATK PCSK2 PNPLA7 KRT18 ESYT2 CEMIP2 CDCA7 GAA NHSL3 BCL2 SLC4A10 SERINC5 APBB2 H6PD TRIM29 PRPS1 OBSL1 RMI2 ANXA9 NTN1 PSD3 P4HA2 HELZ DTX3L BIK UBE2H SPIRE2 PIP4K2A TRIQK LMTK3 UACA KAT2B PDSS1 PUF60 PTK2B SFXN3 CRACDL SCCPDH WFS1 PDLIM1 ATP8B2 PCMTD1 FOXP4 WDR77 TCF7L1 MLLT6 MKRN1 SIGMAR1 SLC25A1 TXNDC5 PNPLA6 LRATD2 POLR1G PACSIN1 ATOSA DTL NUP93 SET BMS1 EPS8L2 IGF1R CYP24A1 ARMCX3 CCDC74A ESR1 FRK TUBA1C PRAG1 ADRM1 INTS7 SF3B3 RBL2 CHD3 DDAH1 GLIS2 MAD2L1 PKP2 RHOC ID1 HYCC1 NXNL2 LAMB2 TFF3 E2F2 GFRA1 MAGI1 METRNL ANAPC7 MACC1 UGCG MAP3K14 DYNC2I1 NCAPD3 DDX39A CTSD ABLIM3 SGK1 SLC16A1 SEMA3C ABCC5 SCNN1G UBE2G2 UGT1A6 TCEAL4 SGCG ADCY1 MATN2 MANEA BARD1 KCNJ3 KDM6B MORF4L1 COA1 PCLAF MAGI3 EBF4 SYTL2 VPS13D HIF1A CGN MTRR HDGF TSC22D1 RAB15 STC1 IGFBP5 JUND CAMK1D ALS2CL MAMLD1 HSPA4 ECH1 C5AR2 DPP9 RAD54L GCLM CRABP2 CHST15 PRELID1 CACNG4 POLI ASB13 USP10 PIK3R3 ALDH1A3 PIEZO1 ATP8A1 AGR3 SEMA3B PPIF S100A16 TMEM97 FBXL18 DPYD RABEP1 ZNF623 RPF2 TNS2 EEF2KMT ADRA2C SLC25A5 ARHGEF39 SRSF2 PPP1CC MAN2A1 IGFBP4 NECTIN3 F2RL1 ANO6 CDC7 CCDC88C SHROOM3 TAGLN2 EPHB3 RPL32 NBPF19 TBC1D9 ST3GAL4 AK2 CRISPLD2 LYN ARHGAP8 ZNF367 MYOF KIFC3 ABHD11 PRR5-ARHGAP8 FAM110C SGK3 RECQL5 USP18 NBPF1 IFFO2 LAMA3 HACD2 ID3 LSM3 KRT80 ALDH3B1 CTSB RPL39L SMS PRELID3B CMYA5 SEMA5A OSR2 POLA1 RAI14 SLC22A23 ABHD4 ZBTB46 NBPF6 INPP5J MTIF2 ECE1 CKS1B RHPN1 RUNX1 GRHL1 ELP6 C1QTNF6 TP53I11 CHTF18 RAP2C FAXDC2 MT2A RAPGEF1 SEMA6C OSBPL7 MLPH WWP1 TRAM2 TNS3 SERHL2 SVIL DKK1 SYBU PPP1R14B DAP3 ZNRF2 DDI2 NTAQ1 RPL39 SLC12A2 TIMP2 PDZK1 FCMR CERK SLC7A11 KRT86 JUN KLF10 TRIP13 RAD23B LARP1B AHRR MRPL14 WDR75 NTSR1 ZNF362 PTPRF SLC35E1 IRX3 RAB27B MARVELD1 UBQLN4 RBBP8 TUBA1B FTSJ3 MACROH2A1 SLC12A4 AGR2 FADS1 GULP1 FUT9 CEP128 TMEM150C SH3BGRL LDOC1 BCKDHB SOX3 SCARB1 PGM2L1 EML2 CRAMP1 MIDN LPIN3 STK26 PLXNA4 FAM174B BARX2 SH3GLB2 ASS1 PRPF19 ALDOA CNP TPM1 FBLIM1 ARL3 HOMER3 CYTH2 PRKDC PPM1J CHSY1 AP1B1 RGS6 FSTL4 DOP1B DEPTOR RAB30 CLIP4 SLC31A2 AMMECR1 BAMBI ZDHHC7 PAXX NCOA2 EIF5 SLC39A6 SLBP GJB3 LHFPL2 CAB39L UTRN CCNG2 UBA2 SH3GL1 TP73 CEBPG CCN5 NEDD9 PLEKHA2 ALAD PRKCD GRIK3 HES1 MXD1 SEH1L NIFK CLU CARD10 ADAM9 MCM5 SFMBT2 SYNE2 PPT1 SUGP2 TARS1 BOLA2 MEGF9 UBE2K MAML2 FDFT1 SEC23B APOBEC3B SFXN4 CXXC5 CMSS1 RRS1 MYEOV SPC24 SULF1 HSP90AA1 HNRNPF MICB AIF1L TMEM63A MLYCD MMP15 MRPS25 MPP7 CREB3L2 RAI1 OXTR SORBS3 FMN1 DNAH14 SAMD11 RXRA NCOR2 TXN NMRK1 FAM110B ARHGAP12 FHOD1 MRTFA MTUS1 PXN DHCR7 SYNJ2 ORAI3 SERINC1 SLC27A4 TRA2B OVOL2 SNX33 CHCHD3 SNX5 PLPP3 GALNT4 ANP32E INSR TNPO1 COPS8 NT5C2 HSPBP1 SPTBN1 CADM1 BUB3 RNF144B UBR7 TENT4A DSN1 ZNRF3 COL12A1 KIF20B AHR TFAP4 MCM4 IER5L MYL6 IGF2R CAMTA1 EPHB4 SUMF1 DEPDC1 ST7 ISG20 KITLG UGDH LYSMD3 PTDSS1 HMGB1 MAP3K20 IQSEC2 GPR157 ZNF488 PLEKHM1 VDAC1 SLC19A2 SMIM5 TEP1 MYO19 ST6GALNAC4 GPR137B UPK3BL1 PTGES3 CAPN5 BOLA3 PELP1 SF1 HSPG2 ZNF277 SGPL1 MARK2 SYNPO RRP8 TRPS1 FOXN3 CORO2A BPTF S1PR3 RNF223 NFAT5 MEAK7 ARMC6 ITGA3 SOX4 TIPARP RNF19A SASH1 TMEM120B HDAC5 BICRA PKM LAMA5 SELENBP1 LYPD3 RHEB ABTB3 VTCN1 ADD1 ADCY5 MBNL2 TUBG1 MAPKAP1 CDK2AP1 PPFIBP2 CALB2 CEP135 EIF3B ZNF862 MEF2D MZT2B KIF11 MGAT4A SH3BP4 PACS1 GDPD3 NBEAL2 E2F8 AMD1 HIVEP2 PRKCH LETM1 NPAS3 ATP6V0A4 DYNLL1 TMEM164 EZR ERBB2 DHX9 PCMTD2 LCOR SLC39A14 CEP85 DOCK1 ENC1 ZBTB42 SEPTIN5 LAMC2 KCTD17 CPT1A AFF4 FZD4 TUBB2A LATS2 TMED8 CUEDC1 FEZ2 GDAP1 ICOSLG DDIT4 TBX3 SYTL5 PPFIA1 TSPAN15 GATA3 NEDD4L SHISA9 SIMC1 LARP1 EVL CCSER1 DRAM1 NRBP1 TTL HOXC13 GDI2 UBP1 ANGPTL4 MUC20 RIPOR1 KCNE4 HDAC7 GPR160 TMTC2 LFNG TRIM16 TCOF1 LIMA1 PRICKLE2 PRDX6 TXNRD1 PFKP BCAR3 PTP4A1 ITGAV HSPA5 AMZ1 RPS3 FOXI1 ACAD9 FOXC1 NUMA1 EIF3C NAV2 MALL ZMIZ1 WDR45 EXOC6B COBLL1 CLTB CTR9 CELSR2 MED13L PAK2 BDKRB2 PSCA PLEC MARCKS CDK5RAP2 ATP2B1 OGFOD3 POLQ UTP15 BCAR1 PTBP1 SIAH2 APPBP2 SLC16A7 IDH3A THSD4 SUSD4 PSMA3 ANKRD18B UBA5 AFAP1L2 VAMP5 UBAP2 BMPR2 TFAP2C APP CLMN TECPR1 NATD1 CEP43 NBPF10 WWC3 MTFR1L DUSP1 RBX1 PTPRU CEP57L1 COL9A2 FN1 POMT2 KYNU KPNA2 AIDA ZFHX3 HMMR SOCS2 RIPK4 INPP4A RAB3D PBXIP1 PRKCZ IPO11 PIK3IP1 JPT1 ACHE DDR1 TUFT1 MRPL16 USP31 GALNT10 FKBP4 OAZ1 UBE2I SLIT2 PPP1R2 SCFD1 SLC1A4 COBL ENTPD5 CDCA4 ADIPOR2 CERS4 DRD1 PRSS23 OCLN DSP ETV3 PARD6B PREX1 TTYH3 RBPMS NFIC CHAF1B ARMCX6 RPA3 LUZP2 CCNYL1 LYRM9 NBPF4 APOD GPRIN1 HMCN1 ZKSCAN1 MB FYCO1 SALL4 HSPA8 SARS1 HOMER2 STAP2 ELF1 SLX9 HSPB1 TRIM62 BCL2L12 GRAMD1A THOC3 ZNF710 SLC7A5 TLE2 ERMP1 TRIM24 PIK3R2 EEF1E1 SLC29A3 SEMA3E GRAMD4 MYH9 TPM3 NPM1 CDKL5 FOXA1 EPHA10 CSRP1 DLG5 NT5DC3 HYPK SLC2A10 TM4SF1 GIPC1 SCUBE2 U2AF1 TFAM SH3YL1 LMBR1 JAK1 NCAPH YPEL2 NPIPB12 SSR1 BTG2 TMSB4X RAP1A ABLIM1 TACSTD2 NBPF15 ZBTB10 CYFIP2 TMA16 CAPN1 DAXX SPINT2 VMP1 CSGALNACT1 FOSL2 RSBN1 ZFP36L1 GATA2 SLC25A29 RHOBTB2 HEY2 ISOC1 ONECUT2 TNFRSF11B PATJ SH3RF2 NOL10 RWDD2A TSPYL2 TGFBI RAB5B ABCG1 TAB3 ABCA12 RB1CC1 MASTL WBP1 RALY NUDT16 BCL9L HSPE1 ITPR2 GAB1 FLNB YEATS4 CDV3 ACOX1 MYBL1 FTO TRAFD1 DLAT CTNND1 MRPL39 RPL14 SLC29A1 PLEKHH2 MIGA1 POLE2 PCP4 TMEM237 FLOT1 DGKZ IRX5 IDH1 RHOBTB3 REEP3 SCNN1B SLC4A2 SACK1B EPPK1 LMNB2 MGAT5 PLXNB1 FUNDC2 TGIF2 SERPINA3 HDGFL3 LONRF2 LRIG1 MRPS11 TFRC LDLR GAPDH SDK2 SPTSSA MTCL1 CACNG6 PRKAR1B FAM234B ATIC FCHO2 DDX18 PPRC1 OSGIN1 LIN7A CA12 VASN BAZ2A RECQL4 RNF114 MAPK1IP1L SERPINB1 ACSS3 MAN1C1 DPY19L1 TSC22D3 CNST DENND11 BCAM MAST2 TET2 FRMD6 DYNLT3 HSPA12A SPDEF VOPP1 EPN3 EPS8 PCDH7 L1CAM EIF2S3 ABHD2 NCOA1 ETF1 AUTS2 ADGRV1 IL4R DDX55 CALCR SPATA20 IL1RAP CYC1 SYT7 TBCD DNAJB6 H1-10 TJP2 ITGB6 MAPT SCIN SLC27A2 ZNF703 MAST4 ACTN1 ROBO1 PXDN HNRNPD TOMM5 CENPP ABAT MOAP1 BMP7 BRD3 RAP1GAP2 HSPB8 PPFIA4 NSDHL PGP SMIM12 NUAK2 EPHA4 CCND1 SELENOI RIN2 H4C8 MUC5B TMBIM1 ARFGEF3 LAPTM4B CD81 MED24 ZNRF1 TMEM135 TP53INP1 MGP SERPINA1 MECOM SYT8 NOTCH2 FGD3 GAL JAG1 CLUH TIMM17A NUDCD1 FHL1 METAP2 STK10 NUP205 ATP9A CTSH FHL2 ATP2A3 GDF1 FNBP1L NECAB1 MUC3A C12orf75 ARID4A TMEM127 RND1 DOK7 PSAP PGAM1 GDF15 CDH3 ICMT SLC44A2 BRCA1 SMARCA2 EIF4A2 TGIF1 DYM PTK6 PLOD2 PWWP2B MND1 ST3GAL1 SRSF10 TMEM45B LRP5 TMEM38B TCF7L2 ALDH3B2 CANT1 NACC2 BCAS4 BCAS2 IPO5 SMAD6 SYTL4 SSBP3 INSIG1 ARB2A CD58 ERBB4 NCOA3 TTC39B LIPH SREBF1 FAM20C RPS6KA5 JUP ADAMTSL5 VPS41 LMCD1 MCM3AP FAM89B DDX10 ADAM10 GPD2 CRYBG1 EFHD1 TLN1 MKI67 RBBP8NL PCSK6 ABCA2 PFKFB3 CHEK2 PRIM2 CARD19 BSDC1 NCAM2 WNT2B ST8SIA4 NLN GAB2 BOD1 SMAD3 BOD1L1 DNTTIP2 ADAT2 RTN3 CITED2 CEP97 SECISBP2L C8orf33 PKIB A4GALT TOP2B BCAS1 GARS1 HR FBRS FAM217B INHBB PAWR MAPK8IP3 PTPRJ GNL1 ZFPM1 OTULINL PLCB1 ENO1 CHST12 CLMB PTPRK FOS MYC MREG GRB7 MBTPS1 MISP MAP3K2 SLC9A1 SEMA3F C11orf24 ELOVL6 SRM APLP2 MTHFD2 ITPK1 CREBRF WWOX ARHGAP35 RNF43 KIF5C STC2 SPOCK1 PSD4 MAML1 SGSM2 RBM28 AKAP9 ACLY SLC9A7 AKAP1 RAB20 TTC39A TMPRSS2 TNS4 E2F6 HDAC11 YWHAE NCS1 IER2 ACTN4 PCDH1 MRPS7 RACGAP1 OLA1 NECTIN4 IFITM10 RUNX2 CLIP1 MRPS27 BRIP1 TNFAIP1 JARID2 ARHGEF16 MEAF6 UBE2QL1 ADAMTS19 RET BIRC5 ATP2C2 RAB11FIP4 ANK3 CDH26 SBK1 CDH1 GINS3 CDYL ALYREF RERG TMEM63B TCP11L2 SULF2 UHRF1 VPS37C BAG3 POC1B TATDN2 SUCO PPP1R3C SEC14L2 ABR CDKN1A TSKU XRCC2 SLC44A1 CRKL THOP1 TNPO2 KNTC1 AREG CLDN3 IL1R1 METTL21A CHST8 PDIA6 NT5E ZNG1E DSCAM RTN4 KIF13B NHS MRPL38 CA8 EXT1 TIAM1 PIM1 NR2F2 PLLP CSTA SCNN1A STK32C TLE3 TTI1 LMNB1 GTF2I TSPAN1 MICOS10 TEX2 FAM53B BACE1 FBP1 ID2 NFKBIA SLC25A10 CD24 PLAC1 ANKRD18A MRPL48 SOCS3 RUVBL1 NHERF2 PHACTR2 SLC22A5 PPA2 PDCD4 HECTD4 ADORA1 AP3S1 SLC25A30 ANKRD40 PPM1E GINS1 DHX34 CITED4 ZNF185 FAM107B NIPA2 TOM1 VIPR2 ASF1B APC RNF213 LRRFIP2 SNX29 ABCD1 CDH11 ECE2 CISH WWC1 LASP1 FGFR2 STON1 CACYBP IFT43 SYNJ2BP SAE1 HNRNPDL CTNND2 NPNT ELOVL7 SIN3B ATP5PB HES6 PMEPA1 CIPC ARL15 NBR1 BMP4 FAM171B SPRING1 CHPT1 KRT13 GINS4 NOL6 FREM2 JUNB EIF4B MACROD2 ERO1A SUV39H2 TFPI AXIN1 KPNB1 ARID5B HSD17B7 KLHL5 DMXL2 CHST10 SLC1A5 SLC10A3 TGFA SLC38A12 ACSS1 PSMD3 PFN1 H2AC6 NXT1 EIF4H RALGPS1 GPC4 DMKN SLC11A2 GRM4 NIBAN2 BBC3 NDUFAF3 TMED2 MYLIP BTG1 MYBL2 VXN SMOX NINJ1 PLXND1 CCDC117 SAMD12 LTBP3 TOP2A MTFP1 RHBDF1 ATRIP KCNK6 NUP210 LY6E TOPBP1 DCP2 DUSP5 XRCC5 PUS1 MYO18A PTMS NUDT19 TNRC18 CLSPN TIFA NOA1 KRT8 PTPRS ARNT2 PLEKHA7 TNIK CYP1A1 SLC12A7 SH2D4A POLR3A TENT5C RGL2 TMEM64 ACSF2 NARS2 RHOD RASSF8 COA7 EMP2 PAPSS2 CDK19 CABLES1 CYTH1 BLVRA TTC7A IKZF2 DHRS2 H2AC25 HEG1 PARP9 PPP2R2A ACSL3 HUNK INHA HSD17B12 CNTROB NDUFB6 ABCC3 SEMA4C LRRC56 PNN TBC1D2 CALM2 PRKD2 PROM2 SYDE2 PLEKHB1 HEBP1 MRPS5 PPP1R37 FOXK2 RRP12 SKA1 PKD2 DNASE1 MCTS1 MRPL36 MPST ARSD NOTCH3 TRERF1 ARHGAP26 RASEF KRT15 BCAS3 POLR1A CLDN9 CAV1 CENPF ARHGEF37 AGFG1 WNT7B TRAK1 RGS12 PTPN14 FAM161B RPL3 RAPGEFL1 SEPTIN9 CRELD2 SNX24 TEAD3 PTP4A2 TST COX6C MSX2 CDYL2 HDHD5 STMN1 SIPA1L2 PLAT TP53INP2 MBP CXCR5 ELAPOR1 RALGDS GMDS GTPBP4 SKIL EPS15L1 CALM1 MYB SH3BP5 PGM5 C11orf98 AKR1C2 GP1BB VAV2 CTDSP2 SNX10 MAU2 GHR C6orf132 ATP2B4 LRRC1 QSOX2 PLXNB2 ARHGAP36 AFAP1 CLEC2D ZNF704 ENDOD1 PSMD1 PRRT3 CDC123

Column: media-4.xlsx-S3B-Unnamed_12
Caption: genes did not overlap with direct target genes for estrogen or androgen receptors (Methods, **Table S3**)
Genes (1652): PTGES3 ABCG1 ATP8B2 CLDN4 FBRS ADAM10 KCNK6 SLC1A4 NFIC HMMR S1PR3 COL18A1 NIPA2 UTP15 ITGA3 PGM5 NPNT PPP2R2A AP1B1 ADCY3 STAT3 SLC16A1 CLIP4 FHIP2A TGFBI AMZ1 GATA2 SDK2 PLEKHM1 CDYL CARD19 CDH1 RNF223 TMTC2 IPO5 IFFO2 DDR1 GINS1 SUGP2 SACK1B MTFP1 ARHGAP35 GP1BB CACNG4 KAT2B PRRT3 TNFRSF12A MLLT6 DOCK1 RPS3 ZBTB42 POMT2 YWHAE NBPF10 TFAP4 ZNRF1 RAD54L CLMN PLEKHH2 AGFG1 NUDT19 BBC3 ZNF362 CYTH1 ARHGAP8 MEGF9 HSD17B12 PBXIP1 PHACTR2 MRPL14 DPAGT1 EPHB3 DKK1 NT5DC3 FGD3 NCS1 VDAC1 YPEL2 CREBRF SH3GL1 PGPEP1 ENO1 PPM1E SPTBN1 ENTPD5 PMEPA1 WNT2B PSAP NUP205 LRATD2 HSPA12A OTULINL AHNAK NEDD9 RHBG SIPA1L2 BMPR2 STK24 BCKDHB BIRC5 ACKR3 HDGFL3 BOD1L1 ARMCX3 TECPR1 CAPN8 ZNF185 CYP24A1 SLBP LRRFIP2 ALS2CL ST7 MME MYBL1 TEAD3 CITED4 A4GALT WWC1 MYLIP KLHDC2 MAD2L1 MKI67 MAML2 TMEM150C TNPO2 SLC25A29 WBP1 SND1 ZWINT ASAP1 KIF20B ATP5PB RIPK4 THSD4 BICRA ATP9A CAPN5 METTL21A PELP1 SLC25A30 HSPA4 RGS12 PIK3IP1 TIAM1 KSR1 RAB3D GAA SORBS3 ORAI3 CTSB ADIPOR2 EZR GDF15 MALL FRK ABAT SLC9A1 FREM2 KIF5C MYO1B TMEM63B NUDT16 BRCA1 PSMD3 PIEZO1 HIF1A PSMD1 TP53INP2 MTHFD1L SLC44A1 PRKD2 GAB2 UBR7 FOSL2 STON1 FAM110B CDYL2 PIK3C2B C11orf98 FKBP1A KPNA2 NCKAP5L ACSS3 NOL6 EPS8L1 GPR157 UBE2K ADCY6 WWP1 ESR1 CGN MANEAL ACSF2 DMXL2 C8orf33 MRPS11 TPM3 CHCHD3 MYC RPL32 FAM107B TRIM62 ACOX3 MTHFD2 CCDC117 SERINC5 CEBPB RHEB CENPN DOP1B RNF19A HDAC11 SGK3 SH3BGRL2 TGFA SLC4A2 PLEKHF2 BMP7 GABBR2 ID1 LMCD1 CD9 DGKZ LYN AREG CXXC5 PCLAF NATD1 EXT1 IGFBP5 AUTS2 POLR3K PAK2 PIK3R3 UTRN RBM28 MLPH RAB31 RFC1 PSD3 FAM53B ELOVL6 MRPL16 EFNA1 TOM1 KIF13B TIMP3 COPS9 BMP5 LUZP2 RHPN1 TUBB2A ZFHX3 ETV3 BOD1 SEMA4C CTSH CREB3L2 EIF3B CHTF18 ECE1 TRIM24 UGDH RAI1 VPS13B ANGPTL4 CHST15 MCM5 SYNJ2BP TMED10 UBE2V2 PGP STK10 DYRK2 MTUS1 EIF5 MYBL2 AP3S1 GLIS2 PRSS23 CLIP1 MBNL2 TMPRSS3 RIPOR1 CISH RGS6 INSIG1 SPDEF PPRC1 SMIM5 LATS2 LAPTM4A B3GALNT1 SYNJ2 RUVBL1 OVOL2 ADGRV1 CANT1 OAZ1 FGFR2 ISOC1 FDPS EEF1E1 SRPK1 SLC3A2 VPS13D SYT8 ATP2B1 LDLR CHST8 RET TFAP2C CEP97 SLC12A2 IRF2BPL PCDH1 TFPI KDM6B HYCC1 SERHL2 EML2 CTDSP2 MISP3 TMEM135 PRC1 POLR1A SSR3 SRSF2 PPP1R37 BARX2 SLC16A7 SYDE2 SLC19A2 PTPRS ANXA9 NCOA3 DEPDC1 HOMER2 C1orf21 FZD4 EFEMP1 PMEL FSTL4 SLC25A1 CAMK1D AGR3 NHERF2 EGR3 PAWR RAB11FIP4 PRKCZ RHOC BCAS3 USP31 ADCY1 NPAS3 FAM20C TIMP2 ABHD11 GJB3 ATG2A CCN5 PTMS CLDN9 LRBA SLC38A12 NCAPD3 HSPA8 PDSS1 CDCA7 MRTFA ZNFX1 NTAQ1 PLCD3 TCEAL4 SERPINA3 ATP1B1 TMEM127 RRS1 MTIF2 CAP2 CRIM1 PFKFB3 SLC25A10 ZNF704 CELSR2 PPFIA4 EIF4A2 PROM2 TUFT1 DDAH1 STAP2 NBPF1 CA8 PARD6B NDRG1 TP53INP1 NIFK COA1 MSX2 FKBP5 SMARCA2 ATRIP SH3RF2 TUBA1C CNP CAPN13 PTPRU FUNDC2 FZD2 LAMB2 UHRF1 SCUBE2 OXTR RAB5B TUBA1B SLC1A5 NTN1 MEAK7 RBPMS GRHL1 FMN1 ITPR2 COA7 VAV2 TMSB4X H1-10 WWC3 LTBP3 PPFIBP2 TEP1 F2RL1 BRD3 PSMC4 POLA1 GREB1 PTP4A2 LASP1 PATJ WDR45 CIPC ECE2 NMRK1 TTYH3 PLXNB1 HOXC13 RHBDF1 GTPBP4 IL4R PLEKHA7 RPL3 CHST12 ARHGEF16 ADAMTSL5 FLOT1 PKD2 POLR1G RAB15 OSR2 BAG3 EPPK1 CUEDC1 NCAPH MED13L SLC4A10 CRACDL HNRNPR PACS1 MPP7 ACSL3 VIPR2 TMA16 PWWP2B CDKL5 DBF4 FDFT1 BPTF ADAMTS19 EVL GINS4 TMEM164 PLOD2 INSR NARS2 ZNF367 AKAP1 RPL36A-HNRNPH2 DUSP5 ZFP36L1 ATP2B4 ATF6B MAP3K14 CDK5RAP2 MRPL15 FTO SPOCK1 ONECUT2 DOCK8 MOAP1 MTCL1 TRAFD1 WFS1 NRBP1 PDCD4 FKBP4 BIK TOM1L2 RALGDS TBCD TLE2 FAM234B PTPN14 MKRN1 BCL9L HSPBP1 ALDH1A3 EIF4H OBSL1 CHAF1B RTN3 HIGD1A PMM2 ACOX1 ZBTB46 ENTREP1 NPM1 WDR75 PRDX6 ABHD2 P4HA1 ABHD4 RHOBTB2 ABLIM1 MT2A DNAJB6 CNST CDK2AP1 EPHA10 PPL DLAT TTC7A COMT SLIT2 RRP12 NPIPB12 OGFOD3 HEY2 NT5C2 MPST MAPK6 PTGES TSTD1 ACSS1 ABCA2 GRM4 MAT2A AK2 MBTPS1 DNMT1 EEF1G DIAPH3 CA12 FHOD1 TST ALDOA SNX24 XRCC5 EPHA4 FOXC1 CHST10 DMKN PCSK6 GRIK3 DCP2 ST6GALNAC4 FADS1 NUAK2 JUNB ADRM1 ARB2A CNTROB PKM TENT4A ASF1B ADGRG6 FOXN3 TRAK1 ABCA12 KIF11 FAM161B HSPG2 TMED2 ZNF623 FBLIM1 PKIB SEMA3C RNF213 RALY ULK1 DHCR7 UBAP2 PPM1J CDH11 CSGALNACT1 METRNL RWDD2A AMD1 PXN KIFC3 DYNC2I1 NBPF4 CYP1A1 STMN1 H6PD MYL6 CSTA FLNB MICAL2 CACNG6 INPP4A EIF3C NDUFAF3 FAM217B VPS37C N4BP3 ADORA1 CCSER1 SCIN ANKRD40 CCDC88C RPL14 ZNF703 BARD1 SULF1 MAML1 JAK1 KRT13 PLLP MRPL36 ERAP1 UBE2G2 CLTB SF1 BLVRA SYNPO2 SLC35E1 RIN2 BZW2 SF3B3 KLF10 PRELID1 HDAC7 CENPF SULF2 DOK7 PXDN GPRIN1 CERK CBLB NEDD4L SET CEP43 FBP1 CCDC74A ETF1 GNL1 TLN2 ICOSLG CDK6 CDV3 TATDN2 BAK1 ABR TBX3 PLEC VAMP5 PGAM1 TET2 ZNF251 MACC1 COL12A1 SREBF1 RECQL5 KCNJ3 SCNN1G NHSL1 RAI14 CMYA5 TSC22D3 SELENOI ZNF277 CYTH2 CALCR RPRM AHR KRT80 WWOX CLUH RCC1L DYNLL1 H2BC21 DHX34 ADD1 PMP22 MLYCD ARL15 TIPARP TGFB2 HELZ DDIT4 ERBB2 PLXNB2 MAPKAP1 SLC44A2 TFAM GALNT4 CTNND2 FOS LMNB1 ELF1 SMIM12 STC1 CEBPG UBQLN1 NECAB1 SUCO CKS1B SUV39H2 RAPGEFL1 CYP26B1 TSFM GAB1 PNPLA7 AIDA DLGAP5 ARMC6 SPRING1 TBC1D2 TGIF1 SLC22A5 MZT2B ATP8A1 SOCS3 LFNG CLEC2D CEP57L1 CMSS1 UBP1 H2AC25 SALL4 PHLDA1 PLAT GPR160 ODC1 MAL2 SYNE2 BTG2 RND1 KRT15 PCMTD1 SPC24 MYO6 RAPGEF1 PRPS1 AGR2 MGP CHN1 SEH1L RAP1GAP LARP1B CTSD LAMC2 REEP3 SEMA6C TMEM237 RMI2 DPYD ZNRF2 SYNPO PTPRJ CLDN3 KNTC1 CCNYL1 KRT8 JAG1 IRX3 PSD4 WASL MANEA LRIG1 HECTD4 PRKDC DHRS2 TTI1 AMMECR1 APP APLP2 SH3BP4 ZKSCAN1 SLC38A1 MARVELD1 FOXA1 ARMCX6 MCM4 TENT5C RB1CC1 RCL1 SCNN1A ELP6 DLG5 S100A16 RNF43 SNX10 SLC35D2 PITPNC1 SPIRE2 THOC3 ABLIM3 TGIF2 ATIC VTCN1 H2AC6 MREG MND1 CLU SARS1 DDX18 EXOC6B CCDC124 ALDH3B1 C12orf75 FAM171B ADCY5 HUNK NCOA1 PRAG1 SPINT2 CRAMP1 TPBG PPFIA1 SMOX GASK1B SYTL5 TRAM2 BSDC1 PTPRK C1QTNF6 NSDHL STK32C SCNN1B MYEOV H4C8 SAMD12 PRKAR1B MASTL ZMIZ1 CTR9 DNAH14 FBXL18 SH3YL1 NHS NBPF19 ARHGEF39 GDAP1 PLCB1 GPR137B OSTF1 TMEM123 PCDH7 KLHL5 ALG8 TIFA TNS4 MARK2 CD58 NXNL2 ANAPC7 FCHO2 ELOVL7 SYTL4 IFT140 LYRM9 EPS15L1 SUMF1 SELENBP1 VIRMA BTG1 MTRR CORO2A HOMER3 NBEAL2 SVIL ARFGEF3 BRIP1 SHANK2 DDX39A DDX55 TNRC18 EMP2 MB GRAMD4 AHRR ENPP1 BCAS4 PTP4A1 NCOA7 SPTSSA IQSEC2 NR2F2 CCDC47 CDC7 MAGI1 PACSIN1 SSR1 KRT18 MYOF HSPE1 COBL PBX3 CACYBP ARL8A CCDC18 INPP5J CEP85 DENND11 SAE1 CLSPN LSM3 RACGAP1 WNT7B SHROOM3 CRABP2 RRP8 E2F8 CRKL ELOVL2 THOP1 MRPL42 MORF4L1 MRPS23 HMGB1 PLXNA4 NTN4 RALGPS1 TRIP13 PLEKHA2 TJP2 AFF4 PTPRF KCNK5 MUC3A TMEM120B MARCKS NUDCD1 SEC23B EIF4B EEIG1 LAMA5 PPIF TSPAN1 PRKCH MATN2 TMPRSS2 RARG FOXK2 RPS6KA5 PRKCD SECISBP2L NUP93 SEC14L2 MRPS27 SKA1 C6orf132 TAGLN2 HDAC5 EPS8 CERS4 UBQLN4 CRISPLD2 ACHE TOPBP1 BCAR1 LOXL2 RAB27B BCL2L12 PREX1 DMRTA1 TACC1 IGFBP4 PFKP ABCC5 ID3 RHOBTB3 HMCES ARID4A IGF1R CCDC68 PTK2B TFF3 SAMD4A POLE2 PDZK1 PPA2 TRIQK ISG20 SGK1 MYH9 FNBP1L GINS3 PGR RARA ASS1 PKP2 PRDX1 HSPB8 MAMLD1 AQP3 PRELID3B LYPD3 TSKU IRX5 BAZ2A TGFBR2 TRERF1 TUBG1 EFHD1 GCLM JUP LMTK3 SEMA3B ARSD RASSF8 KIAA0586 DYM CSRNP1 SLC9A7 BRWD1 RECQL4 PNN NINJ1 FAM110C CAB39L ABCD1 KCTD17 XTBD1 SLC25A5 MXD1 IPO11 LARP1 GINS2 CALB2 TBC1D9 TLN1 DNASE1 SLC29A1 UFD1 SYTL2 SCFD1 MRPS25 BMS1 TMEM45B FTSJ3 SERPINA5 ZFPM1 TPM1 IL1R1 LDOC1 PPP1R14B EPS8L2 TSC22D1 HNRNPD PTBP1 POLQ SHISA9 HIPK2 TRPS1 RNF144B EPHB4 SKIL RRP1 AFAP1 GRAMD1A ANP32E BCL2 TXNDC5 HR PRPF19 COPS8 MCEE SEMA3F BUB3 HSPB1 RAP1GAP2 BAMBI GTF2I CAPN1 TFRC LMBR1 MIGA1 UPK3BL1 ALDH3B2 ATP2A3 ATOSA ABTB3 APOBEC3B MTFR1L TCF7L1 GDF1 ATP6V0A4 SBK1 FN1 BMP4 BMF ATP2C2 BACE1 ARPIN TRIM29 GDPD3 ARID5B BCAS2 CDCA4 MAB21L4 SYBU MUC20 DNMT3A CARD10 L1CAM SCCPDH FOXI1 SLC11A2 NLGN2 LIPH TP53I11 TAOK3 RGL2 NT5E DSCAM KITLG PTDSS1 NCOR2 NXT1 NDUFB6 OLA1 TM4SF1 SAMD11 TTC39A PTPN12 DUSP1 ARHGAP12 SIAH2 RABEP1 NCOA2 ALAD CADM1 ZNF488 PLXND1 CAMTA1 SIMC1 VMP1 LRRC1 LMX1B PCP4 VXN PIM1 MAST4 MRPL39 OCLN PDLIM1 CDH3 SGSM2 CEP135 ZBTB22 WDR77 ARHGAP26 CHSY1 IER2 TMEM150A COBLL1 GPR68 GADD45B NACC2 GIPC1 SERINC1 CPT1A DEPTOR ERBB4 RAD23B AFAP1L2 MAST2 INTS7 ASPH CD81 STK26 MRPS7 C6orf141 LRP5 CITED2 LPCAT1 NBPF6 TIMELESS LIN7A ADK ESYT2 SEPTIN5 CTNND1 MGAT4A TNPO1 SMAD3 ERMP1 ADAT2 CYC1 RERG ID2 TMBIM1 PAXX PARP9 NOMO2 ELAPOR1 HIVEP2 RNF114 RPL39 FEZ2 ANK3 SLC43A2 SNX5 SGPL1 TMC6 SEMA5A RBM24 TLE1 BOLA2-SMG1P6 HSPA5 LYSMD3 LAMA3 POLI GTF3C6 DAP3 MAPK1IP1L LAPTM4B ECH1 NR3C1 NAV2 VPS41 CEMIP2 TCOF1 TOMM5 STC2 HSP90AA1 FYCO1 SEMA3E CHEK2 UBE2I SMAD6 RBX1 TAB3 GHR ACTN4 PUS1 RPL39L CALM1 ALYREF PFN1 BOLA2 TPD52L1 MECOM ZDHHC7 TNS3 CCNG2 RAB20 TARS1 MIDEAS DPY19L1 FCMR IER5L DRAM1 ZBTB37 BCAR3 ADAM9 LCOR TRIM16 PNPLA6 GALNT10 FAM174B RUNX1 MICB MACROD2 SLC29A3 NBR1 DGKD DHX40 TLE3 APOD DDX47 SH3BP5 RHOD RASEF ANO6 RAP2C NHSL3 HES1 LDLRAD3 GPD2 SGCG PPT1 CLMB NOTCH3 EIF2S3 PCMTD2 TTC9 SFXN4 MISP BOLA3 E2F2 HNRNPL TMEM97 PSMA3 SLC12A4 IKZF2 ARHGAP36 GAPDH TXNRD1 DAXX KYNU ACTN1 TBCA IGF2R BCAM NEIL2 APBB2 RSBN1 SIN3B DTX3L ST3GAL4 BCAS1 NBPF15 ACAD9 ANKRD18A HSD17B7 MRPS5 PIP4K2A BDKRB2 MAGI3 TRA2B LIMA1 TCF7L2 CEP128 PCSK2 DHX9 NQO1 ROBO1 NAA15 BCL2L1 ERO1A ERN1 RFTN1 POP1 MBP ZBTB10 JARID2 SFXN3 NOS1AP HMGN1 POC1B NLN SLC7A5 SLC12A7 GULP1 LDLRAD4 HNRNPDL UBA2 UGT1A6 SUSD4 JUN CD24 SLC7A11 LHFPL2 AIF1L ITGAV EMC8 MAPT CDKN1A C5AR2 RNF207 GMDS RBL2 NDRG4 GARS1 USP18 RBBP8NL ARNT2 ITPK1 SNX33 HES6 MIDN ABCC3 SERPINB1 MEF2D UGCG NOL10 TSPYL2 YEATS4 FHL2 NHERF1 TSPAN15 SLC27A4 GRB7 LRRC56 SFMBT2 GFRA1 XRCC2 RAB30 TIMM17A SLC39A14 TTC39B ARHGAP5 GATA3 CKS2 TMEM64 AXIN1 FHL1 SOX4 P4HA2 CALM2 SYT7 TNFRSF11B KCNE4 LONRF2 IDH3A INHA PPP1CC METAP2 HDGF RUNX2 SERPINA1 ZNRF3 SCD TCP11L2 DSP NKAIN1 SEPTIN9 CDK19 PSCA DDX10 COL9A2 UBA5 MAN2A1 SLC27A2 MYO19 ZNG1E SPATA20 TMED8 GPC4 NFKBIA PSMB2 JPT1 ZNF444 DNTTIP2 TMEM63A GAL RXRA BTBD9 NCAM2 ENDOD1 ADCY9 RPF2 MMP15 NUMA1 MICOS10 GDI2 COTL1 SSBP3 TNFAIP1 MATK SRM MCM3AP NTSR1 SLC22A23 CPEB4 EBF4 IDH1 POLD3 U2AF1 FRMD6 PIK3R2 CABLES1 PTK6 RABL2A FAM89B PLEKHB1 SH2D4A SMTNL2 DDI2 SNX29 AKR1C2 MACROH2A1 MAU2 PAPSS2 HEBP1 ACLY MEAF6 ZNF710 QSOX2 CDH26 NOTCH2 E2F6 IFT43 PPP1R2 SLC35C1 SLC2A10 APC MED24 SLC10A3 NRIP1 ENC1 SOCS2 FUT9 ZNF217 PLAC1 CXCR5 SLC39A6 DSN1 FAXDC2 UACA PIGU SOX3 ADRA2C ST3GAL1 OSGIN1 RDH11 PLPP3 KIAA1549 XPOT UBE2H TXN ARL3 TACSTD2 CAV1 CHPT1 TNIK NFAT5 LMNB2 AKAP9 CDC123 TP73 HYPK CILP2 SLX9 ZNF862 HDHD5 RBBP8 MUC5B UBE2QL1 SASH1 DRD1 KLF4 VOPP1 MAN1C1 KRT86 NAA50 CRELD2 TOP2B MAP3K2 ELF3 CSRP1 ITGB6 NECTIN4 SH3BGRL HNRNPF LPIN3 ST8SIA4 LY6E FOXP4 SH3GLB2 PRIM2 RERE SMS DAAM1 USP10 CCND1 TWNK RPA3 TMEM38B NDST1 INHBB ICMT HEG1 TEX2 NOA1 EPAS1 WDR5 RRM2 MYB NIBAN2 PUF60 ANKRD18B SLC31A2 TOP2A CYFIP2 APPBP2 MCTS1 PGM2L1 HK2 MGAT5 PPP1R3C TTL NDUFS8 NECTIN3 RAP1A RTN4 DYNLT3 CRYBG1 SIDT2 PRR5-ARHGAP8 MAP3K20 ARHGEF37 KPNB1 MRPL38 SIGMAR1 IL1RAP POLR3A MAPK8IP3 OSBPL7 SCARB1 IFITM10 PFN2 MYO18A JUND NUP210 EEF2KMT EPN3 HACD2 PRICKLE2 ASB13 CENPP C11orf24 SRSF10 TNS2 DTL DPP9 HMCN1 XBP1 LETM1 SLC26A11 MEGF6 COX6C PDIA6 VASN H2BC11 HID1 CHD3 MRPL48 ETS2

Column: media-8.xlsx-S7A-Unnamed_2
Caption: in situ hybridization (FISH) using DNA probes for sequences across Chr X (Fig. S11, **Table S7**)
Genes (38): NLGN4Y KDM5C PRKX UTY ASMT EIF1AY IL9R PPP2R3B ZBED1 P2RY8 DDX3X RPS4Y1 GTPBP6 CRLF2 ZFY PLCXD1 TMSB4X IL3RA SLC25A6 USP9X RPS4X TXLNG TBL1X SHOX TMSB4Y KDM6A VAMP7 DHRSX KDM5D ZFX CSF2RA AKAP17A DDX3Y ASMTL EIF1AX SPRY3 CD99 USP9Y
